Source: Rummagene, which extracts columns of genes from supplementary tables. Genes are given as human symbols even where the study used another organism, and not in the table's order.

Genes (10): TLR4 IFNG STAT3 CYBB PPARG CD44 SQSTM1 IL1B HMOX1 SIRT1
Column: 12672_2025_2891_MOESM1_ESM.docx-1-probes

Paper: PMC12335425
